Paper: PMC12219486
Gene lists read by software from the paper's tables and supplementary files (Rummagene). Names were converted to human gene symbols, whatever the organism studied; row order is not kept.

Column: sciadv.ado1223.nxml-Table_2-Gene_of_interest
Genes (11): ITGB4, MAP3K4, SEMA3A, FLT4, FGFRL1, GAPDH, AQP1, ANGPTL4, SMAD2, HMOX1, MAPK3
